Paper: PMC12572101
Source: Rummagene, which extracts columns of genes from supplementary tables. Genes are given as human symbols even where the study used another organism, and not in the table's order.

Column: 12020_2025_4435_MOESM1_ESM.docx-0-Gene_name
Genes (5): HIF1A, PTEN, TGFB1, TIMP2, VEGFA
